Paper: PMC12664902
Gene lists read by software from the paper's tables and supplementary files (Rummagene). Names were converted to human gene symbols, whatever the organism studied; row order is not kept.

Column: BRB3-15-e71110-s002.xlsx-Supplementary_Table_1-Supplementary_Table_1_Causal_effects_of_UKB-PPP_pQTLs_on_PD_risk_assessed_by_inverse-variance_weighted_IVW_method; BRB3-15-e71110-s002.xlsx-Supplementary_Table_3-Supplementary_table_3_Sensitivity_Analyses_in_Mendelian_Randomization_UKB-PPP_pQTLs_on_Parkinson_s_Disease_Risk
Genes (210): PCBD1 PAMR1 SCN4B CCDC50 CD160 PRND ADAM15 IL22RA1 MFAP5 TNFSF8 GALNT2 KAZALD1 CRH PTGR1 AMBP CFP CPB2 SSC4D NUBP1 RNF43 RAB2B TTR SH3GLB2 SERPINE2 MAN2B2 NTRK2 CWC15 THBS2 PLXDC2 TP53BP1 DRC8 PYY LRRC37A2 FLRT2 PSAP CD48 CD163 MANSC4 ATRN SEMA3F LGMN INSL4 RBKS MAD1L1 TRIM40 ENPP5 DCTPP1 NPL PKLR CSTB NCR1 LTA TBCC ITIH3 TXNL1 SIGLEC5 TNF TXNDC15 NID2 CNTN2 CEMIP2 THBS4 AAMDC PTH SIGLEC1 STAB2 VSIG4 STAU1 CHMP6 IL20RB EIF1AX CCL22 LGALS4 SDCCAG8 TNFRSF10A SERPINH1 PDZD2 GM2A NFATC3 CEACAM8 SPINT1 CD200R1 IFNAR1 WARS1 PRSS53 KIF22 TPSD1 LILRA3 CRELD2 LILRB4 GZMB CA5A ICAM5 BSG AIF1 CCNE1 FCGR2B LTB PAFAH1B3 CD46 CPA2 MAPRE3 IDUA IL3RA DCBLD2 LAG3 TDP1 BDNF MZB1 EGFLAM TNFRSF11A DTX3 SPOCK1 NUCB2 EFNA1 GUSB ECE1 NOTCH1 MCFD2 PON1 KLKB1 MAN1A2 ERBB3 CTBS ACHE TNFRSF19 GIP RABEPK F12 MARCO SFTPD PCSK7 CCL8 AFAP1 CD59 PGD GSTP1 LAIR1 SIT1 TFF3 GRK5 FKBP1B RBP5 GYS1 LECT2 CNTNAP4 RET SBSN TF BST1 ENTR1 KIR3DL1 SULT1A1 ACP6 LYVE1 FCRL5 SMPD1 PTH1R GPA33 TGFB1 PTPRN2 CD8A PRCP SFTPA1 IL17D S100A12 TNR PLG PCDHB15 TFF1 DKKL1 GALNT10 LGALS3 CRTAC1 BPIFB1 EPPK1 CTSF PSRC1 NPHS1 WASF3 ERBB4 PLA2G10 CTSZ CEACAM1 PARP1 CASP10 TNFSF10 UNC79 CFB GIPC2 CNTN4 CDSN SPARCL1 CCL4 CXCL16 SMAD2 CLEC10A SERPIND1 CLEC1A GPI FAM13A EBI3 SPRING1 C1RL NECTIN1 TNXB RBPMS CDCP1 FCGR2A RBP7

Column: BRB3-15-e71110-s002.xlsx-Supplementary_Table_4-Supplementary_table_4_Sensitivity_Analyses_in_Mendelian_Randomization_Ferroptosis-Related_Protein_Effects_on_Parkinson_s_Disease_Risk
Genes (11): PARP16 PGD SMPD1 AKR1C1 ARF6 CYB5R1 IL1B ENPP2 TNFAIP3 SIRT2 ACADSB
